Paper: PMC11327940
Source: Rummagene, which extracts columns of genes from supplementary tables. Genes are given as human symbols even where the study used another organism, and not in the table's order.

Column: mmc1.docx-0-Gene
Genes (10): BAG3 DES DSG2 DSP FLNC LMNA PKP2 PLN TNNI3 TTN
